Gene lists read by software from the paper's tables and supplementary files (Rummagene). Names were converted to human gene symbols, whatever the organism studied; row order is not kept.

Genes (8): C5 C2 C12orf57 C3 C4A C6 C9 C7
Column: v1.xml-Table_1-Coach

Paper: PMC13623578
